Paper: PMC12210458
Gene lists read by software from the paper's tables and supplementary files (Rummagene). Names were converted to human gene symbols, whatever the organism studied; row order is not kept.

Column: 12864_2025_11495_MOESM3_ESM.xlsx-Sheet1-Unnamed_8
Genes (26): RPS8, PIGC, ATG7, MACROH2A1, RPL38, GRID2IP, LZTR1, EIF2S3, CHMP6, REV3L, RPL5, APRT, EIF6, FEN1, RPL35, PRMT3, HSPA1A, TRAPPC8, NTHL1, RPL17, TPT1, DRG2, CTSV, ADA, TAF15, ATPAF2
